Paper: PMC11219919
Source: Rummagene, which extracts columns of genes from supplementary tables. Genes are given as human symbols even where the study used another organism, and not in the table's order.

Column: 41467_2024_49702_MOESM4_ESM.xlsx-Supp_Data_1_Full_rare-Unnamed_1; 41467_2024_49702_MOESM4_ESM.xlsx-Supp_Data_4_Full_LOVO-Unnamed_1
Genes (19): VCAM1, FTH1, KCNK5, RNASE12, ULBP2, SHANK1, CST9L, POU6F2, TERT, STAB1, CALCRL, GPR88, GPR61, ODAD3, TF, SLC40A1, KCNA10, VPS4A, USP21

Column: 41467_2024_49702_MOESM4_ESM.xlsx-Supp_Data_2_rare_without-Unnamed_1
Genes (17): FTH1, GPR61, SLC40A1, KCNA10, GPR88, STAB1, CALCRL, RNASE12, TERT, POU6F2, TF, KCNK5, VCAM1, USP21, ODAD3, CST9L, ULBP2

Column: 41467_2024_49702_MOESM4_ESM.xlsx-Supp_Data_6_Full_sex-Supplementary_Data_6_Collapse_analysis_of_rare_variants_of_regional_QSM_in_different_sex
Genes (57): CST9L, PPP1R42, RNF5, MEDAG, PNPLA1, USP21, DYNLRB2, UBE2T, ABCG4, H2BC9, VCAM1, KCNIP2, POLR1B, TAFA4, ESRRA, GOLT1B, GPR61, DUSP19, PRSS37, KCNK5, PDE6D, DMXL2, FTH1, ARMC5, LY6H, ODAD3, FDXACB1, INTS10, DIABLO, TERT, CDCA4, PCOLCE, SLC40A1, SAMD13, POU6F2, HLA-DMA, STAB1, VPS4A, MTMR12, CALCRL, CFAP300, KCNA10, ACTR1B, GRIA4, EIF5AL1, ULBP2, TF, CBY2, QPRT, DAPK2, CHMP2A, SHANK1, NKAPL, RNASE12, AVPR1B, GPR88, C22orf31

Column: 41467_2024_49702_MOESM4_ESM.xlsx-Supp_Data_7_Full_common-Unnamed_2; 41467_2024_49702_MOESM4_ESM.xlsx-Supp_Data_8_common_without-Unnamed_1
Genes (17): RIGI, HIGD1C, RASGRP3, DBI, BANK1, HFE, MLXIPL, TF, EHBP1, GAL3ST1, SLC39A12, GFAP, TMPRSS6, SLC39A14, MLX, SLC39A8, BEST1

Column: 41467_2024_49702_MOESM4_ESM.xlsx-Supp_Data_11_Protein-Supplementary_Data_11_Protein-protein_interaction_network_of_significant_QSM_genes
Genes (9): RIGI, HFE, SLC39A8, BANK1, SLC40A1, MLX, FTH1, GFAP, SLC39A14

Column: 41467_2024_49702_MOESM4_ESM.xlsx-Supp_Data_11_Protein-Unnamed_1
Genes (10): RASGRP3, VCAM1, SLC39A8, HFE, TF, MLXIPL, SLC39A14, SLC40A1, USP21, TMPRSS6
